Gene lists read by software from the paper's tables and supplementary files (Rummagene). Names were converted to human gene symbols, whatever the organism studied; row order is not kept.

Genes (7): CYP1A2, CYP2B6, CYP2C19, CYP2C8, CYP2C9, CYP2D6, CYP3A4
Column: pone.0308060.s012.docx-0-CYP450_Enzyme

Paper: PMC11581222
